Paper: PMC9958728
Source: Rummagene, which extracts columns of genes from supplementary tables. Genes are given as human symbols even where the study used another organism, and not in the table's order.

Column: vaccines-11-00457.nxml--Type_of_Cytokines
Caption: present study, LRPDNV was successfully augmented immune response through the induction of several cytokines. **Table 1**  The biomarkers level14th DayIL-2IL-4IL-10IL-6IL-8 RIFN-γIL-12CRP
Genes (5): CRP, IL10, IL6, IL4, IL2
